Gene lists read by software from the paper's tables and supplementary files (Rummagene). Names were converted to human gene symbols, whatever the organism studied; row order is not kept.

Genes (6): ARHGEF2, BCAT1, MAPK8IP3, MTOR, UBA6, WARS1
Column: 41467_2025_60022_MOESM6_ESM.xlsx-KEGG_Females_up-geneID

Genes (12): ALDH1B1, AQR, ARF5, BDH1, CPLX3, FSCN1, HSP90AA1, IARS1, ITGA6, PRKACA, RPL28, SLC26A6
Column: 41467_2025_60022_MOESM6_ESM.xlsx-KEGG_Down-Flat_age-geneID

Genes (12): ARC, CTTN, EEA1, GCC2, NCK2, RB1CC1, RBBP7, RGL2, SMARCA4, SRSF1, SSB, TAX1BP1
Column: 41467_2025_60022_MOESM6_ESM.xlsx-KEGG_Flat-Down_age-geneID

Genes (13): BIRC2, C8A, DGKG, FZD7, GFUS, GPR161, HSD11B1, MCAT, MTHFD1L, NR1D2, PRKCE, SNX32, TCN1
Column: 41467_2025_60022_MOESM7_ESM.xlsx-KEGG_Males_up-geneID

Genes (10): AASS, CD9, DAAM2, FOLH1, MTHFD1L, PRPS2, SELENBP1, SNX32, TUBB4A, XYLB
Column: 41467_2025_60022_MOESM7_ESM.xlsx-KEGG_Up-Flat_age-geneID

Genes (10): BDH1, CACYBP, CALR, DPYSL5, NECTIN1, PANK3, PPID, RPL35A, STIP1, TFRC
Column: 41467_2025_60022_MOESM7_ESM.xlsx-KEGG_Down-Flat_age-geneID

Genes (12): BMP2K, CNDP2, GIT2, MAPK12, MRI1, NFASC, NTN4, OPLAH, RANGAP1, RDX, SEC23B, VARS1
Column: 41467_2025_60022_MOESM9_ESM.xlsx-KEGG_Up-Flat_age-geneID

Genes (13): ABCD4, CLCN3, FUT8, HMGA2, HSD11B2, MRPL35, NDUFB3, NECTIN4, NR1I4, SLC19A1, SLC26A4, SLC7A8, SRR
Column: 41467_2025_60022_MOESM9_ESM.xlsx-KEGG_Down-Down_age-geneID

Genes (6): ACP2, ANAPC1, HSPB1, IFIH1, MCM4, PDCD4
Column: 41467_2025_60022_MOESM9_ESM.xlsx-KEGG_Down-Up_age-geneID

Genes (11): AACS, ADSS2, ALPL, CSAD, CTPS1, CYP51A1, ENPEP, GSTT1, IDH1, SNAP29, TNFRSF21
Column: 41467_2025_60022_MOESM9_ESM.xlsx-KEGG_Sex-by-age-geneID

Paper: PMC12098839
